Paper: PMC8919251 (part 1 of 2)
Source: Rummagene, which extracts columns of genes from supplementary tables. Genes are given as human symbols even where the study used another organism, and not in the table's order.

Column: MSB-18-e10588-s002.xlsx-Oscillatory-gene
Caption: as their cluster assignments—numbering follows order of clusters in Fig EV1—are available in Dataset **EV2**  Dataset EV2  Click here for additional data file
Genes (292): ABCD3, ACER2, ACKR3, ACTA2, AEN, ALDH1A3, AMD1, AMTN, ANK3, ANKFY1, ANKH, ANKRA2, ANKRD50, ANXA1, AREG, ARFGAP3, ARHGEF3, ARL4A, ARL6IP6, ARVCF, ASTN2, ATF3, BAMBI, BAX, BBC3, BCAS1, BCL2L1, BCL3, BLOC1S2, BRINP3, BRIP1, BTG2, C3orf52, CAPN2, CASC3, CCDC71L, CCDC88C, CCDC90B, CCNG1, CCNG2, CDC42SE1, CDC50A, CDK5RAP2, CDKN1A, CENPO, CERS5, CFLAR, CMBL, COL9A3, CSNK1G1, CTTNBP2NL, CYTH1, DCP1B, DDB2, DDIT4, DDX10, DDX18, DDX42, DENND2D, DESI2, DGKA, DGKZ, DHFR, DNMBP, DRAM1, E2F7, ECT2, EEIG2, ELL2, ENOPH1, EPAS1, EPHA2, EPHA4, EPHB3, EPS8L2, ESR1, ESRP1, EXOC5, EZH2, FBXO16, FBXO22, FBXO33, FDXR, FHL2, FLYWCH1, FOSL1, FOXO6, G2E3, GADD45A, GADD45B, GALNT7, GCA, GDF15, GFRA1, GMPS, GPC6, GPHN, GPR87, GRB7, GREB1, GRHL3, GSN, H1-0, HNRNPLL, HOXC13, HP1BP3, HSPG2, ID3, ID4, IER3, IER5, IFNGR2, IFRD1, IKBIP, INCENP, INSIG1, IRF2BPL, IRF5, IRX3, ISCU, KCNN4, KIAA0586, KICS2, KIFC1, KLF3, KRT7, LBR, LHFPL2, LIF, LRP5, LYPD6, MALL, MAP3K1, MAPK6, MAPK9, MAST2, MAST4, MDM2, MICALL1, MIMS2, MKNK2, MPPED2, MPRIP, MRI1, MSH6, MTCL2, NAB2, NABP1, NEK7, NINJ1, NR2F2, NR3C1, NRIP1, NTN4, NTPCR, OCIAD2, OPTN, ORAI3, OVOL1, PALLD, PAX9, PCNA, PER2, PHLDA1, PHLDA3, PI4K2A, PIAS2, PIDD1, PIK3CB, PIK3R3, PIP5K1A, PKIA, PKIB, PLCD3, PLD6, PLEKHG3, PLK2, PLK3, PLOD2, PLXNB2, PMAIP1, POLH, PPP1R3B, PRICKLE2, PRKAB1, PRKX, PSAT1, PTK7, PTP4A1, PTPRU, RABGGTA, RALGDS, RAP2B, RARA, RASAL1, RBM14, RBM38, RBMS1, RBPJ, RCL1, RFC3, RMI1, RND3, RNF19B, RPS27L, RRM2B, RTN4RL1, S100A11, S100A6, SACK1B, SAMHD1, SDAD1, SDC4, SEMA6A, SERTAD1, SESN1, SESN2, SETD9, SFN, SFXN2, SLC12A2, SLC12A4, SLC24A3, SLC25A36, SLC30A1, SLC38A1, SLC39A8, SMAD7, SNX10, SPAG4, SPATA18, SPDL1, SPG11, SPNS2, SPOPL, SRSF5, STEAP3, SUDS3, SUSD6, SYTL1, TBC1D8, TCF12, TCP11L1, TEP1, TET2, TFAP2C, TGFBI, THNSL2, TIGAR, TMC7, TMEM229B, TMEM38B, TMEM64, TMTC2, TNFAIP8, TNFRSF10A, TNFRSF10C, TNFRSF11B, TONSL, TP53INP1, TPBG, TRAF4, TRIAP1, TRIM29, TRIM32, TRIM35, TRIM36, TSPAN1, UBA5, UBE2G2, UBE4B, UBP1, UCK2, VAV3, VRK1, WDR43, WDR89, WEE1, WWP1, XPC, ZBTB10, ZBTB24, ZFP36L1, ZFP90, ZHX2, ZMAT3, ZMIZ1, ZNF219, ZNF337, ZNF436, ZNF611, ZWILCH

Column: MSB-18-e10588-s002.xlsx-Rising-gene
Caption: as their cluster assignments—numbering follows order of clusters in Fig EV1—are available in Dataset **EV2**  Dataset EV2  Click here for additional data file
Genes (585): ACER2, ACKR3, ACTA2, ACYP2, ADAM10, ADGRG6, AEN, AGO2, AHCTF1, ALCAM, ALDH1A3, AMD1, AMTN, AMZ2, ANK3, ANKH, ANKRA2, ANKRD28, ANKRD50, ANO9, ANXA1, ARB2A, AREG, ARFGAP3, ARHGEF10L, ARHGEF26, ARHGEF3, ARID3A, ARL4A, ARL6IP6, ARPC2, ARPP19, ARSG, ARVCF, ASCC3, ASTN2, ATF3, ATG4A, ATOSA, ATP1B1, ATXN3, BACE1, BAIAP2L1, BAMBI, BAX, BAZ1B, BBC3, BCAS1, BCL2L1, BCL3, BDH1, BHLHE40, BICD1, BLOC1S2, BLTP3B, BMPR2, BRINP3, BRIP1, BTBD10, BTG2, BTG3, C3orf52, CAMK2D, CAMK2G, CAPN2, CAPZA1, CASK, CASZ1, CBLL1, CCDC71L, CCDC88C, CCDC90B, CCM2, CCNG1, CCNG2, CCNJL, CCNK, CCNY, CDC42BPG, CDC42SE1, CDC50A, CDK5RAP2, CDKN1A, CELSR2, CENATAC, CENPO, CENPP, CEP250, CEP89, CERS5, CERS6, CFL2, CFLAR, CGGBP1, CHD6, CHMP3, CMBL, CNOT1, CPSF4, CPT1A, CRADD, CRCP, CREBBP, CSNK1G1, CTSL, CTTNBP2NL, CUEDC1, CUL1, CXCR4, CYP51A1, CYTH1, DCP1B, DDB2, DDIT4, DDX10, DDX18, DDX42, DENND2D, DESI2, DGKA, DGKZ, DHFR, DHRS7, DNAJB2, DNAJC1, DNMBP, DRAM1, DSP, DTD2, DYM, DYRK2, E2F3, E2F7, ECT2, EEF2KMT, EEIG2, ELAC2, ELF3, ELL2, EMP2, ENOPH1, EPAS1, EPHA2, EPHA4, EPHB3, EPHB4, EPHX1, EPS8L2, ESR1, ESRP1, EXOC5, EZH2, FA2H, FAM20B, FANCC, FAR2, FAT1, FBXO16, FBXO22, FBXW7, FDXR, FGFR3, FHL2, FITM2, FLYWCH1, FNIP1, FOSL1, FOXA1, FOXO6, FOXP1, FPGS, FUBP1, G2E3, GAB1, GADD45A, GADD45B, GALNT11, GALNT7, GASK1B, GBE1, GCA, GDAP2, GDF15, GDI2, GFPT1, GFRA1, GMPS, GOLGB1, GPC6, GPD2, GPHN, GPR87, GREB1, GRHL3, GRPEL2, GRWD1, GSN, GTF2A1, GTF2E2, H1-0, H2BC11, HDDC2, HECTD4, HELLS, HIP1, HNRNPA3, HNRNPLL, HNRNPUL1, HOXC13, HP1BP3, HS6ST2, HSPA4L, HSPG2, ICE1, ID3, ID4, IDH3A, IER3, IER5, IFNGR2, IFRD1, IGBP1, IKBIP, IMPDH1, INCENP, INIP, INPP5B, INSIG1, IP6K2, IRF2BP2, IRF2BPL, IRF5, IRX3, ISCU, ITFG1, ITGA3, KCMF1, KCNN4, KDM4B, KIAA0586, KIAA1586, KICS2, KIF2A, KIF5B, KIFC1, KITLG, KLF3, KRCC1, KRT19, KRT7, LBR, LHFPL2, LIF, LIMK2, LITAF, LMNA, LRATD2, LRP5, LRPAP1, LYSMD3, MAD1L1, MALL, MAP3K1, MAPK9, MARVELD1, MARVELD2, MAST2, MAST4, MBNL1, MBTD1, MDM2, MEGF9, METAP1, MGME1, MGRN1, MGST2, MICALL1, MICB, MID1IP1, MIMS2, MINK1, MKNK2, MOV10, MPC2, MPPED2, MPRIP, MRI1, MRPL15, MRPL27, MSH6, MTA2, MTFR1, MTHFD1L, NAB2, NABP1, NBN, NBPF3, NCEH1, NDRG1, NECAB1, NEDD1, NEDD4L, NETO2, NEURL1B, NFIB, NFIC, NFKB1, NIBAN2, NINJ1, NMD3, NME1, NMT2, NOL8, NR2F2, NR3C1, NRIP1, NTN1, NTN4, NTPCR, NUCKS1, NUP210, NUP35, OCIAD2, ORAI3, OSR2, OVOL1, OXR1, PALLD, PANK2, PANK3, PAX9, PCMTD1, PCNA, PCNP, PDE4DIP, PDLIM1, PDS5B, PER2, PERP, PHF20, PHLDA1, PHLDA3, PHPT1, PHTF2, PI4K2A, PIAS2, PIDD1, PIK3CB, PIK3R3, PKIA, PKIB, PLCD3, PLD6, PLK2, PLK3, PLOD2, PLXNB1, PLXNB2, PMAIP1, PNPO, POLH, POLL, POLR1C, PPFIBP1, PPIF, PPL, PPM1H, PPM1L, PPP1R3B, PPP2R5E, PPP4R3A, PRELID3B, PREX1, PRICKLE2, PRIM2, PRKAB1, PRKAB2, PRKAG2, PRKCE, PRKDC, PRKX, PRMT3, PRMT6, PSAT1, PSD3, PTK2, PTK7, PTMA, PTP4A1, PTPN12, PTPN3, PTPN4, PTPRU, PTRH2, PWWP2B, QKI, RABGGTA, RAD51C, RAD52, RAD54B, RALGDS, RAP2B, RARA, RASAL1, RBL2, RBM14, RBM38, RBMS1, RCL1, RFC3, RFX7, RGS12, RHOBTB2, RHOC, RHOD, RIN1, RIOK1, RMI1, RND3, RNF144B, RNF19A, RNF19B, RPL39L, RPN1, RPS19, RPS27L, RRM2B, RSL1D1, RTN4RL1, S100A10, S100A11, S100A6, SAC3D1, SACK1B, SAE1, SASH1, SCAF11, SCRIB, SDAD1, SDC4, SEC23A, SEC31A, SEMA6A, SEPTIN9, SERBP1, SERTAD1, SESN1, SESN2, SETD9, SFN, SFXN2, SHISA9, SLC12A2, SLC12A4, SLC19A1, SLC20A1, SLC24A3, SLC25A10, SLC25A36, SLC30A1, SLC38A1, SLC39A14, SLC39A8, SLC48A1, SLC7A5, SMIM15, SNX10, SPATA18, SPATS2L, SPDL1, SPNS2, SPOPL, SPPL3, SRA1, SRC, SRSF3, SRSF5, ST6GALNAC2, ST8SIA4, STC2, STEAP3, STIM2, STK17A, STRN, SUDS3, SUSD6, SYPL1, SYT1, SYTL1, TAB3, TBC1D8, TBCE, TCF12, TCOF1, TCP11L1, TEP1, TEX10, TFAP2C, TFPI, TGFBI, THNSL2, TIGAR, TKT, TLE1, TLK1, TM7SF3, TMC7, TMEM168, TMEM182, TMEM229B, TMEM38B, TMEM39B, TMEM45A, TMEM64, TMTC2, TNFAIP8, TNFRSF10A, TNFRSF10C, TNFRSF11B, TOB1, TONSL, TP53INP1, TPBG, TPD52, TRAF3, TRAF4, TRAK1, TRIAP1, TRIM22, TRIM29, TRIM32, TRIM35, TRIM36, TRIP12, TRMT5, TSN, TSPAN1, TSPAN6, TTC12, TTC23, TTC7B, TUBB6, TUBGCP3, TWSG1, UBA5, UBE2G2, UBE2H, UBE2V2, UBE3D, UBP1, UCK2, USP4, VAPB, VAV3, VDR, VRK1, VRK2, WDR4, WDR89, WDSUB1, WEE1, WSB1, XBP1, XPC, YJU2B, ZBTB10, ZBTB24, ZBTB38, ZC2HC1A, ZC3H14, ZC3H8, ZFP36L1, ZFP90, ZHX2, ZMAT3, ZMIZ1, ZNF219, ZNF337, ZNF410, ZNF436, ZNF524, ZNF596, ZSCAN21, ZWILCH, ZWINT

Column: MSB-18-e10588-s003.xlsx-Dataset_EV1-GeneSymbol
Caption: data following radiation (Hafner et al, 2017) (see list of target genes in Dataset **EV1**)  Dataset EV1  Click here for additional data file
Genes (2483): A2ML1, A4GALT, AADAC, AADACL4, AAK1, ABCA12, ABCA4, ABCB9, ABCC1, ABCC10, ABCC8, ABCD3, ABCG8, ABHD12, ABHD2, ABLIM2, ABO, ABTB3, ACACB, ACADM, ACBD5, ACBD6, ACER2, ACKR2, ACKR3, ACKR4, ACKR5, ACOXL, ACP3, ACSF3, ACSL3, ACSL4, ACTA2, ACTB, ACTBL2, ACTL7B, ACTR3B, ACY3, ACYP2, ADA, ADA2, ADAM10, ADAM17, ADAM21, ADAM29, ADAM30, ADAMTS20, ADARB2, ADAT2, ADCY1, ADCY8, ADCY9, ADGRB1, ADGRB3, ADGRG6, ADGRL2, ADIG, ADORA2B, ADRA1D, ADRA2A, ADRA2B, ADRB2, AEBP2, AEN, AFF3, AFG2A, AGA, AGAP1, AGBL2, AGO2, AHCTF1, AIFM1, AIG1, AJAP1, AK3, AK5, AKAP10, AKAP13, AKAP6, AKNA, AKNAD1, AKR1A1, AKR1B1, AKR1B15, AKT2, ALCAM, ALDH1A3, ALDH2, ALDH3A1, ALG10, ALK, ALKAL1, ALS2CL, AMD1, AMN, AMTN, AMZ2, ANAPC16, ANGPT4, ANK1, ANK3, ANKEF1, ANKFN1, ANKFY1, ANKH, ANKK1, ANKRA2, ANKRD1, ANKRD17, ANKRD18A, ANKRD18B, ANKRD2, ANKRD28, ANKRD35, ANKRD46, ANKRD50, ANKRD7, ANKS3, ANKS6, ANKUB1, ANO9, ANOS1, ANP32D, ANXA1, ANXA10, ANXA13, ANXA2, AOC1, AP1S3, APBB1IP, APBB2, APOB, APOBEC3H, APOD, APPBP2, AQP7, ARAP3, ARB2A, AREG, ARFGAP3, ARFGEF1, ARG1, ARHGAP21, ARHGAP22, ARHGAP24, ARHGAP30, ARHGAP42, ARHGAP5, ARHGAP6, ARHGEF10L, ARHGEF19, ARHGEF26, ARHGEF3, ARID1B, ARID3A, ARIH1, ARL13A, ARL4A, ARL6IP6, ARL8B, ARMH2, ARPC2, ARPP19, ARSB, ARSG, ARSJ, ARVCF, ASAH2, ASAP1, ASB1, ASB7, ASCC3, ASCL4, ASTN2, ASXL3, ATAD2B, ATF3, ATF7IP, ATF7IP2, ATG13, ATG16L2, ATG4A, ATL1, ATM, ATOH1, ATOSA, ATP12A, ATP1B1, ATP23, ATP2A1, ATP2A2, ATP5IF1, ATP5MC3, ATP6V0A4, ATP6V1A, ATP9A, ATRN, ATXN3, ATXN7L3B, AUH, AUTS2, AVP, AVPR1A, AXDND1, B4GALNT3, B4GALT6, BACE1, BAIAP2L1, BAMBI, BANK1, BAX, BAZ1A, BAZ1B, BBC3, BBS10, BBS12, BBS2, BBS9, BCAR3, BCAS1, BCAS2, BCAS3, BCAS4, BCKDHB, BCL2A1, BCL2L1, BCL2L14, BCL3, BCL7A, BCOR, BDH1, BEND3, BEND6, BET1, BHLHE40, BICD1, BICRA, BIRC3, BLOC1S2, BLTP3B, BMP2, BMPER, BMPR2, BNC2, BNIP3, BOLA1, BORCS5, BPGM, BPNT2, BRAF, BRF1, BRINP3, BRIP1, BTBD10, BTBD9, BTG2, BTG3, BTG4, BZW2, C11orf24, C11orf58, C14orf180, C16orf54, C16orf82, C17orf67, C19orf47, C1QL2, C1QTNF12, C1orf105, C1orf141, C1orf52, C1orf87, C2CD3, C3orf49, C3orf52, C4orf51, C5orf22, C5orf63, C6orf118, C6orf120, C6orf58, C7orf33, C8orf89, C9orf72, CA1, CA10, CA8, CABLES1, CACHD1, CACNA1A, CACNA1D, CACNA1E, CACNB2, CACNG3, CACNG8, CADM1, CADM2, CALD1, CALML6, CALN1, CAMK2D, CAMK2G, CAMSAP1, CAMTA1, CAPN2, CAPZA1, CARMIL1, CARTPT, CASC3, CASK, CASQ2, CASZ1, CATSPERG, CAV3, CAVIN2, CBFA2T2, CBLC, CBLL1, CBLN4, CBR4, CBY2, CC2D1B, CCDC124, CCDC13, CCDC138, CCDC148, CCDC149, CCDC158, CCDC17, CCDC170, CCDC18, CCDC185, CCDC196, CCDC198, CCDC30, CCDC33, CCDC54, CCDC60, CCDC71L, CCDC88C, CCDC90B, CCKAR, CCL1, CCL23, CCL28, CCM2, CCN2, CCN4, CCN6, CCND2, CCNG1, CCNG2, CCNJL, CCNK, CCNY, CCP110, CCR7, CCSER1, CCSER2, CCZ1B, CD200R1L, CD2AP, CD300LG, CD36, CD38, CD46, CD55, CD70, CD83, CD93, CD96, CDAN1, CDC14A, CDC14C, CDC25C, CDC42, CDC42BPG, CDC42EP3, CDC42SE1, CDC42SE2, CDC50A, CDC7, CDH11, CDH12, CDH18, CDH19, CDH5, CDH6, CDH8, CDHR3, CDIN1, CDK1, CDK17, CDK5RAP1, CDK5RAP2, CDKAL1, CDKL4, CDKN1A, CDKN2B, CDS1, CDX4, CEACAM3, CECR2, CEL, CELA3B, CELSR2, CENATAC, CENPO, CENPP, CEP112, CEP250, CEP63, CEP68, CEP83, CEP85L, CEP89, CERS5, CERS6, CFAP144, CFAP20DC, CFAP61, CFAP90, CFL2, CFLAR, CFTR, CGGBP1, CHAC2, CHAMP1, CHCHD7, CHD6, CHD9, CHIT1, CHL1, CHMP3, CHRM3, CHRNA3, CHRNA6, CHST11, CHST2, CHST3, CHST5, CHST6, CHST8, CHST9, CHSY1, CIMAP3, CKAP5, CLASRP, CLBA1, CLCN4, CLDN1, CLDN19, CLEC18B, CLEC2A, CLEC3A, CLEC4E, CLIC6, CLK4, CLRN3, CLSTN2, CLTA, CLUL1, CMBL, CMIP, CMKLR1, CMTM7, CNBD1, CNGA3, CNNM2, CNOT1, CNOT2, CNOT6, CNOT8, CNTF, CNTN1, CNTN2, CNTN5, CNTN6, CNTNAP4, COA6, COBL, COG2, COL22A1, COL28A1, COL4A1, COL4A5, COL4A6, COL9A3, COMMD1, COMMD4, COMP, COQ4, COX4I2, COX6C, COXFA4, CP, CPA1, CPA2, CPAP, CPEB4, CPN2, CPSF2, CPSF4, CPT1A, CRADD, CRCP, CREB5, CREBBP, CREBL2, CREG1, CRIPT, CRIPTO3, CRKL, CRPPA, CRTC3, CSF1R, CSF2, CSF3R, CSMD1, CSMD3, CSNK1E, CSNK1G1, CSRP2, CSTF3, CT47A1, CT83, CTBP2, CTBS, CTHRC1, CTNNA1, CTNNB1, CTNND1, CTSL, CTSS, CTTNBP2NL, CTXND1, CUEDC1, CUL1, CUL3, CUX1, CUX2, CWH43, CXCL13, CXCR4, CYB5R1, CYP19A1, CYP26A1, CYP26B1, CYP2C19, CYP2C9, CYP3A43, CYP3A7-CYP3A51P, CYP4F2, CYP4F3, CYP51A1, CYRIA, CYS1, CYTH1, CYTL1, CYYR1, DAAM1, DAB1, DAB2IP, DACH1, DACH2, DAD1, DAO, DAPL1, DCAF17, DCAF4L2, DCAKD, DCLK2, DCP1B, DCT, DDB2, DDIT4, DDX10, DDX18, DDX42, DEFB129, DENND1B, DENND2D, DENND4A, DEPDC1, DERA, DERL3, DESI2, DGKA, DGKZ, DGUOK, DHFR, DHRS2, DHRS3, DHRS7, DISP1, DLG1, DLG2, DLG5, DLGAP5, DMD, DMRT3, DMRTA2, DMXL1, DNAH11, DNAI3, DNAI7, DNAJB2, DNAJC1, DNM3, DNMBP, DOCK10, DOCK3, DOK5, DOK6, DPP6, DPYSL2, DRAM1, DRC11, DSCC1, DSE, DSP, DST, DSTN, DTD2, DTWD1, DUOX2, DUSP16, DUSP6, DYM, DYNC1I1, DYNC1I2, DYNLT1, DYRK2, DYRK3, DYSF, E2F3, E2F7, EAF2, EBI3, ECH1, ECT2, ECT2L, EDA2R, EDDM3A, EDEM3, EDN2, EDNRA, EEA1, EEF2KMT, EEIG2, EFCAB10, EFCAB5, EFEMP1, EFNA5, EFR3A, EGFL7, EGFLAM, EHF, EHMT1, EID1, EIF2A, EIF2AK3, EIF3D, EIF4H, ELAC2, ELAVL4, ELF3, ELK3, ELL2, ELMO1, EMB, EMC2, EMCN, EMILIN3, EMP2, ENAH, ENC1, ENGASE, ENHO, ENO1, ENOPH1, ENPP2, ENSA, ENTPD5, ENTPD7, ENTREP2, EPAS1, EPB41L1, EPHA2, EPHA3, EPHA4, EPHA6, EPHB3, EPHB4, EPHX1, EPM2AIP1, EPS8L2, EPS8L3, EQTN, ERBB4, ERCC4, ERCC6L2, ERMP1, ERN2, ESR1, ESRP1, ESRRB, ESYT2, ETAA1, ETNK1, ETV5, ETV6, EVC, EXOC2, EXOC5, EXOG, EXTL3, EYA4, EYS, EZH2, F5, FA2H, FADS1, FAH, FAHD1, FAM110B, FAM114A2, FAM117B, FAM124B, FAM133A, FAM135B, FAM13C, FAM151B, FAM162A, FAM174A, FAM187B, FAM20B, FAM220A, FAM221B, FAM3A, FAM3C, FAM47A, FAM81A, FANCC, FAR2, FAT1, FAXDC2, FBLN1, FBLN2, FBRSL1, FBXO16, FBXO22, FBXO33, FBXO36, FBXW11, FBXW7, FCAMR, FCAR, FCGR2A, FCHO2, FDXR, FER1L6, FERD3L, FERMT1, FGD3, FGF1, FGF10, FGF2, FGF7, FGF9, FGFR2, FGFR3, FHAD1, FHIP1A, FHL2, FIGN, FILIP1L, FITM2, FLYWCH1, FMN1, FMO4, FNDC3B, FNDC5, FNIP1, FNTB, FOS, FOSL1, FOXA1, FOXB1, FOXD2, FOXK2, FOXO6, FOXP1, FOXP2, FOXQ1, FPGS, FRG2B, FRMD6, FRMPD2, FRS3, FRZB, FSCB, FSHB, FSIP2, FST, FSTL5, FTH1, FUBP1, FUNDC1, FUT9, FYRD1, FZD1, G2E3, GAB1, GABBR2, GADD45A, GADD45B, GALK2, GALNT11, GALNT13, GALNT17, GALNT5, GALNT7, GARIN2, GARIN6, GARNL3, GAS6, GAS7, GASK1B, GBE1, GBX2, GC, GCA, GCC2, GCLC, GCNT3, GCNT4, GDA, GDAP2, GDF15, GDI2, GDPD5, GEM, GFPT1, GFRA1, GGTA1, GHITM, GHR, GHRHR, GHSR, GIPC2, GJA8, GJC3, GJD2, GLI3, GLRX3, GLT1D1, GLT6D1, GLUD2, GLYATL3, GML, GMPR, GMPS, GNA13, GNA14, GNAI1, GNAI3, GNAQ, GNAS, GNAT3, GNB1L, GNG4, GNPDA1, GNS, GOLGA8S, GOLGB1, GPBP1, GPC3, GPC6, GPD2, GPHN, GPM6A, GPR12, GPR137C, GPR139, GPR155, GPR176, GPR22, GPR25, GPR26, GPR37, GPR39, GPR52, GPR6, GPR87, GPRIN3, GRAMD2A, GRB7, GREB1, GRHL3, GRIA3, GRID2, GRIFIN, GRIK2, GRIP2, GRP, GRPEL2, GRWD1, GSE1, GSG1L, GSK3B, GSN, GSX1, GTF2A1, GTF2A2, GTF2B, GTF2E2, GTF2F2, GTSF1L, GUCA1C, GYPC, H1-0, H2AP, H2BC11, HAAO, HAO1, HAO2, HCRTR2, HDAC9, HDDC2, HDGFL1, HDGFL3, HECTD4, HEG1, HELB, HELLS, HELZ, HEPHL1, HERC5, HES2, HGF, HGFAC, HHAT, HIKESHI, HIP1, HLA-DOB, HLF, HMCN1, HMG20A, HNMT, HNRNPA3, HNRNPLL, HNRNPUL1, HOPX, HOXC13, HP1BP3, HPCAL1, HPSE2, HRCT1, HROB, HS3ST4, HS3ST6, HS6ST2, HSBP1, HSD17B3, HSPA12A, HSPA4L, HSPB3, HSPG2, HTR2C, HTR4, HUS1B, HYDIN, ICA1, ICAM2, ICAM4, ICE1, ICOS, ID3, ID4, IDH3A, IER3, IER5, IFNG, IFNGR2, IFRD1, IFT38, IFT74, IGBP1, IGF1, IGFBP7, IGFL2, IGFL3, IGSF1, IGSF21, IKBIP, IL12RB2, IL19, IL1B, IL20, IL20RB, IL21R, IL22RA1, IL22RA2, IL23R, IL33, IL6, IL7, IMPDH1, IMPG2, INCENP, INHBC, INIP, INKA2, INO80, INPP4A, INPP5B, INSIG1, INSIG2, INSM1, INSM2, INSYN2A, INTU, IP6K2, IP6K3, IQGAP1, IRAG2, IRAK1BP1, IRAK2, IRF2BP2, IRF2BPL, IRF5, IRX1, IRX3, ISCU, ISG20, ISLR2, ISX, ITCH, ITFG1, ITGA2, ITGA3, ITGA6, ITGAM, ITGB1, ITM2A, ITPR1, ITPRID1, IZUMO1R, JADE1, JADE3, JAG1, JAK2, JAKMIP2, JARID2, JPH1, JPH2, KALRN, KAT2B, KATNIP, KAZN, KCMF1, KCNA5, KCNAB2, KCNC2, KCND2, KCNE4, KCNG3, KCNH5, KCNIP2, KCNJ11, KCNJ18, KCNJ3, KCNJ8, KCNK18, KCNK2, KCNK9, KCNMA1, KCNMB1, KCNN3, KCNN4, KCNT1, KCNU1, KCNV1, KCTD12, KCTD16, KDM3A, KDM4B, KDM4C, KDM4E, KDM6A, KDSR, KIAA0586, KIAA0825, KIAA0930, KIAA1210, KIAA1586, KIAA1671, KIAA1958, KICS2, KIF13A, KIF26B, KIF2A, KIF2B, KIF4B, KIF5B, KIF5C, KIFC1, KITLG, KLF13, KLF3, KLF4, KLF5, KLHDC7A, KLHDC9, KLHL29, KLHL38, KLHL4, KLLN, KMT5B, KMT5C, KPNA1, KRCC1, KRT17, KRT19, KRT3, KRT7, KRT80, KRT83, KRTAP10-2, KRTAP10-6, KRTAP10-7, KRTAP19-1, KSR2, KYNU, L3MBTL1, LALBA, LAMA1, LAMA2, LAMA3, LAMB1, LAMC3, LAPTM4A, LARP4, LBR, LBX1, LCA5, LCE1E, LCE5A, LCOR, LDHD, LDLRAD2, LDOC1, LEMD3, LGALS7, LGR6, LGSN, LHCGR, LHFPL2, LHFPL6, LHX6, LHX8, LIF, LIMK2, LINGO2, LINS1, LIPA, LITAF, LLGL2, LLPH, LMNA, LMNTD1, LOXHD1, LOXL4, LPCAT3, LPGAT1, LPIN2, LRATD1, LRATD2, LRCH1, LRFN2, LRFN5, LRIG3, LRP1, LRP12, LRP1B, LRP5, LRPAP1, LRRC18, LRRC32, LRRC4C, LRRC70, LRRFIP1, LRRIQ3, LRRN1, LRRN3, LRRTM3, LTBP1, LUC7L2, LY6H, LYPD6, LYPD6B, LYRM1, LYRM9, LYSMD3, LYZL1, MACF1, MACROD2, MAD1L1, MAEL, MAF, MAFA, MAFB, MAGEB5, MALL, MALRD1, MAMDC2, MANBA, MANEA, MAP1LC3C, MAP2K6, MAP3K1, MAP3K10, MAP3K20, MAP3K5, MAP4K3, MAP4K4, MAP6D1, MAPK10, MAPK6, MAPK8, MAPK8IP3, MAPK9, MAPKAP1, MARCHF5, MARVELD1, MARVELD2, MAST2, MAST3, MAST4, MBL2, MBNL1, MBOAT2, MBTD1, MC5R, MCC, MCCC2, MCF2, MCFD2, MCHR1, MCHR2, MCTP1, MDM2, MDM4, ME3, MECOM, MED13, MED30, MED4, MEGF9, MEI4, MELTF, MEMO1, MEP1A, MEP1B, METAP1, METTL15, METTL17, MEX3B, MFSD2A, MFSD6L, MGARP, MGAT3, MGAT4C, MGME1, MGRN1, MGST2, MIB1, MICA, MICAL2, MICALL1, MICB, MICU2, MID1, MID1IP1, MIGA1, MIMS2, MINDY2, MINK1, MISO1, MKLN1, MKNK2, MKRN1, MLIP, MLKL, MLXIP, MMADHC, MME, MMP16, MMP9, MN1, MOB1A, MOB3C, MOK, MORN5, MOV10, MPC2, MPP3, MPPED2, MPRIP, MRI1, MROH2B, MRPL1, MRPL15, MRPL27, MRPS18A, MRPS23, MRPS33, MS4A13, MSANTD1, MSGN1, MSH6, MSI2, MSL2, MSMP, MSTN, MTA2, MTBP, MTCL2, MTERF1, MTF1, MTFR1, MTHFD1L, MTX3, MUC16, MUC19, MUC3A, MXI1, MYBL1, MYH10, MYH13, MYLK, MYO3B, MYO5C, MYOF, MYT1L, NAB2, NABP1, NACA2, NANOS1, NAP1L1, NAPG, NAV3, NBEA, NBN, NBPF3, NCBP3, NCEH1, NCK2, NCKAP5, NCOA2, NCOA3, NCOA7, NCOR2, NCR3LG1, NDRG1, NDST4, NDUFA5, NDUFAF5, NDUFAF8, NDUFS5, NDUFV2, NDUFV3, NECAB1, NECTIN1, NEDD1, NEDD4L, NEFH, NEK10, NEK7, NELL2, NEO1, NETO2, NEURL1B, NEUROD6, NF2, NFATC3, NFIB, NFIC, NFKB1, NFX1, NHLH2, NHLRC1, NIBAN2, NIM1K, NINJ1, NIPAL2, NIPBL, NKAIN4, NKPD1, NKX2-2, NMBR, NMD3, NME1, NMNAT3, NMT2, NOCT, NOL8, NOM1, NOS1, NOS1AP, NOVA1, NPC1L1, NPFFR2, NPIPA8, NPL, NPNT, NPS, NR1I2, NR2F2, NR3C1, NR5A2, NRDE2, NRG1, NRG3, NRIP1, NRN1, NRP2, NRXN1, NRXN3, NSMAF, NSMCE2, NSRP1, NT5M, NTM, NTN1, NTN4, NTNG1, NTPCR, NTRK2, NTSR2, NUAK1, NUCKS1, NUDT12, NUP210, NUP214, NUP35, NUPR1, NXNL2, NYAP2, NYNRIN, NYX, OAZ2, OC90, OCA2, OCIAD1, OCIAD2, ODAD2, OLAH, OLFML2A, OLIG3, OMG, OPHN1, OPRD1, OPRK1, OPTN, OR10AD1, OR13H1, OR1J2, OR1M1, OR1N1, OR1N2, OR2A25, OR2G2, OR52E8, OR52K2, OR52N2, OR5K1, OR5K4, OR5T1, OR7A5, OR9K2, ORAI3, ORC4, ORM1, OSBPL3, OSBPL8, OSBPL9, OSR2, OSTN, OTOP1, OTUD6A, OVOL1, OXR1, P2RY1, P3H2, PACS2, PADI4, PALLD, PALMD, PANK2, PANK3, PAPOLG, PAPSS1, PARD3B, PARD6B, PARM1, PASD1, PATJ, PAX2, PAX5, PAX7, PAX9, PBOV1, PCARE, PCCA, PCDH1, PCDH10, PCDH20, PCDH7, PCGF5, PCMTD1, PCNA, PCNP, PCNX1, PCNX2, PCSK2, PCSK9, PCYT1A, PDCD1LG2, PDCD6IP, PDCL3, PDE4A, PDE4C, PDE4D, PDE4DIP, PDGFC, PDGFRA, PDHA2, PDIA4, PDLIM1, PDP1, PDPR, PDS5B, PDXK, PDZD2, PDZD9, PER2, PERP, PEX1, PEX2, PEX5L, PFDN4, PGF, PGM3, PGPEP1L, PHACTR4, PHAX, PHF14, PHF20, PHF21B, PHIP, PHLDA1, PHLDA3, PHPT1, PHTF2, PHYHD1, PI4K2A, PIAS2, PID1, PIDD1, PIEZO2, PIGU, PIK3C2G, PIK3CB, PIK3IP1, PIK3R3, PIP5K1A, PISD, PITPNC1, PITRM1, PITX2, PJA2, PKIA, PKIB, PKN2, PKP2, PLA2G2F, PLA2G4A, PLA2G4E, PLAAT2, PLAC8, PLAC8L1, PLCB4, PLCD3, PLCG2, PLD1, PLD6, PLEC, PLEKHA5, PLEKHF1, PLEKHG3, PLEKHG4B, PLEKHG7, PLEKHM3, PLK2, PLK3, PLK4, PLN, PLOD2, PLPP1, PLPP4, PLPPR1, PLSCR5, PLXDC1, PLXNA2, PLXNB1, PLXNB2, PLXNC1, PMAIP1, PMCH, PMVK, PNLIPRP2, PNMA8A, PNN, PNPO, POFUT3, POLH, POLL, POLR1C, POLR2A, POLR2M, POM121L12, POMGNT1, PON3, POPDC2, POU1F1, POU3F4, POU4F1, POU4F3, POU5F1B, PPARGC1B, PPDPFL, PPFIBP1, PPIF, PPIL4, PPL, PPM1E, PPM1H, PPM1L, PPP1R12A, PPP1R12B, PPP1R14C, PPP1R2C, PPP1R3B, PPP1R3C, PPP2CB, PPP2R2A, PPP2R3A, PPP2R5E, PPP4R3A, PRAC1, PRAG1, PRB2, PRDM1, PRDM5, PRELID3B, PREP, PREX1, PRG4, PRICKLE2, PRIM2, PRKAB1, PRKAB2, PRKAG2, PRKCB, PRKCE, PRKCQ, PRKDC, PRKX, PRLR, PRM1, PRMT2, PRMT3, PRMT6, PRODH, PROM1, PROP1, PRPF18, PRPF39, PRPF40A, PRPS2, PRR22, PRR5, PRRC2B, PRSS12, PSAT1, PSD2, PSD3, PSMA6, PSMB7, PSMC4, PSMC5, PSPH, PSTPIP2, PTBP3, PTCHD4, PTEN, PTER, PTGER4, PTGFRN, PTK2, PTK7, PTMA, PTP4A1, PTPN1, PTPN12, PTPN14, PTPN3, PTPN4, PTPRB, PTPRD, PTPRG, PTPRM, PTPRO, PTPRR, PTPRU, PTRH1, PTRH2, PUM1, PURG, PVALB, PWWP2B, PXDC1, PXDN, PYHIN1, PYY, QKI, QPCT, QRFP, QTMAN, R3HDM2, R3HDML, RAB10, RAB14, RAB19, RAB21, RAB3GAP2, RAB3IP, RAB40C, RAB4A, RABGGTA, RAD23B, RAD51B, RAD51C, RAD52, RAD54B, RAG2, RAI14, RALGDS, RANBP3L, RANBP6, RANGAP1, RAP2B, RAP2C, RAPGEF2, RAPGEF4, RARA, RARB, RASA1, RASAL1, RASL11A, RBFOX1, RBL2, RBM14, RBM38, RBMS1, RBPJ, RCC2, RCL1, RECK, RERE, REV1, REV3L, RFC3, RFLNA, RFX1, RFX3, RFX7, RGS12, RGS18, RGS2, RGS20, RGS22, RGS6, RHBDD1, RHEX, RHOB, RHOBTB2, RHOC, RHOD, RIMKLA, RIMS2, RIN1, RIN3, RIOK1, RIPOR1, RIPOR2, RMDN1, RMI1, RMP64, RNASE1, RNASET2, RND3, RNF121, RNF144B, RNF148, RNF185, RNF19A, RNF19B, RNF224, RNF32, RNFT1, RNLS, ROBO1, ROR2, RPAP3, RPL37A, RPL39L, RPN1, RPN2, RPS13, RPS19, RPS21, RPS27L, RPS4X, RPTN, RRAD, RRM2B, RSL1D1, RSL24D1, RSPH9, RSPO2, RTL5, RTN4, RTN4RL1, RTP1, RUFY3, RUMY3, RUNX1, RUNX1T1, RUNX3, RYBP, S100A10, S100A11, S100A2, S100A6, S1PR3, SAC3D1, SACK1A, SACK1B, SACK1C, SAE1, SAG, SALL1, SAMD5, SAMD8, SAMHD1, SASH1, SBF1, SBSPON, SCAF11, SCAMP1, SCAP, SCGB1D4, SCGB2A1, SCHIP1, SCIN, SCPEP1, SCRIB, SDAD1, SDC4, SDHAF3, SDK1, SDK2, SEC11A, SEC11C, SEC16B, SEC22B, SEC23A, SEC31A, SEC61A1, SEL1L3, SELENBP1, SELENON, SEMA3A, SEMA3C, SEMA3E, SEMA5B, SEMA6A, SEPTIN9, SERAC1, SERBP1, SERPINA11, SERPINA6, SERPINA9, SERPINB5, SERPINC1, SERPINF1, SERTAD1, SERTAD2, SESN1, SESN2, SETD9, SFN, SFSWAP, SFXN2, SGMS1, SGPP1, SH2D4B, SH2D6, SH3BP4, SH3BP5, SH3GL2, SH3KBP1, SHANK2, SHCBP1L, SHH, SHISA3, SHISA9, SHLD2, SHROOM2, SIGLECL1, SIKE1, SIL1, SIM1, SINHCAF, SIPA1L1, SIPA1L3, SLA, SLC10A6, SLC10A7, SLC12A2, SLC12A4, SLC12A8, SLC13A1, SLC13A4, SLC16A10, SLC16A7, SLC18A1, SLC19A1, SLC20A1, SLC20A2, SLC22A11, SLC22A15, SLC22A23, SLC24A3, SLC24A5, SLC25A10, SLC25A13, SLC25A3, SLC25A36, SLC25A47, SLC25A5, SLC28A1, SLC28A3, SLC2A12, SLC2A13, SLC2A2, SLC30A1, SLC30A6, SLC34A2, SLC35A3, SLC35D4, SLC35F1, SLC38A1, SLC38A2, SLC38A6, SLC39A14, SLC39A8, SLC39A9, SLC40A1, SLC41A2, SLC44A3, SLC48A1, SLC4A3, SLC5A7, SLC6A11, SLC7A14, SLC7A5, SLC7A6, SLC7A9, SLC8A3, SLC9A7, SLC9A8, SLC9A9, SLCO4C1, SLITRK1, SMAD5, SMAD7, SMARCA1, SMARCA2, SMC2, SMG9, SMIM10L2A, SMIM15, SMIM26, SMIM35, SMLR1, SMTNL2, SMURF1, SMYD3, SNRPN, SNTA1, SNTB1, SNX10, SNX12, SNX13, SNX16, SNX31, SNX7, SOCS1, SOD1, SOD3, SOFU1, SORBS1, SORCS1, SORL1, SOWAHB, SOX4, SOX9, SP3, SPAG16, SPAG4, SPANXB1, SPATA12, SPATA18, SPATA31C2, SPATA31D1, SPATA32, SPATC1, SPATS2L, SPDL1, SPDYC, SPECC1, SPG11, SPIN4, SPINDOC, SPMIP10, SPMIP3, SPMIP9, SPNS2, SPOPL, SPPL2A, SPPL3, SPR, SPRED2, SPTAN1, SPTSSA, SPTSSB, SRA1, SRC, SRP14, SRSF3, SRSF5, SRSF8, SS18, SSBP2, SSH1, SSR1, SSTR5, SSUH2, ST6GAL1, ST6GALNAC2, ST8SIA3, ST8SIA4, ST8SIA5, STARD13, STC2, STEAP3, STIM2, STK10, STK11, STK17A, STK24, STK3, STK4, STOML3, STON2, STPG2, STRA8, STRN, STUM, STX11, STXBP4, STXBP5, SUCLA2, SUDS3, SUFU, SULT1C4, SUMO4, SUPT7L, SUSD1, SUSD6, SVEP1, SYNE2, SYNJ2, SYNPR, SYPL1, SYT1, SYT16, SYT4, SYT8, SYTL1, SYTL2, TAB2, TAB3, TAC3, TACR3, TAFA2, TAFA3, TAFA5, TANC2, TANGO6, TANK, TAS1R1, TAS2R1, TAS2R13, TBC1D2, TBC1D22A, TBC1D32, TBC1D8, TBCE, TBK1, TBL1XR1, TBX1, TBX18, TBX3, TBX5, TCF12, TCF23, TCF24, TCF7, TCF7L2, TCIM, TCOF1, TCP11L1, TECRL, TENM1, TENT4A, TENT4B, TENT5A, TENT5C, TEP1, TERF2IP, TET2, TEX10, TEX13A, TEX13B, TEX9, TFAP2C, TFEC, TFPI, TGFA, TGFBI, TGS1, THADA, THEMIS, THNSL2, THSD4, THSD7B, THY1, TIFA, TIGAR, TIGD2, TIMM21, TINAG, TIPE1, TIPE3, TIRAP, TJP1, TKT, TLE1, TLE4, TLK1, TLL1, TLR3, TLR4, TM4SF18, TM4SF19, TM7SF3, TMC3, TMC7, TMED9, TMEM117, TMEM121, TMEM132E, TMEM135, TMEM14C, TMEM154, TMEM160, TMEM163, TMEM168, TMEM174, TMEM182, TMEM186, TMEM217, TMEM229A, TMEM229B, TMEM250, TMEM252, TMEM253, TMEM254, TMEM260, TMEM263, TMEM270, TMEM38B, TMEM39B, TMEM45A, TMEM47, TMEM64, TMEM67, TMEM87B, TMOD3, TMT1A, TMTC2, TNFAIP8, TNFRSF10A, TNFRSF10C, TNFRSF11B, TNFSF10, TNFSF8, TNKS, TNR, TNS3, TOB1, TOM1L1, TOMM20L, TONSL, TOP1, TOX, TP53INP1, TPBG, TPD52, TPK1, TPO, TPRG1, TRABD2B, TRAF3, TRAF4, TRAK1, TRAM2, TRANK1, TREML2, TREX2, TRIAP1, TRIB2, TRIM22, TRIM24, TRIM29, TRIM32, TRIM33, TRIM35, TRIM36, TRIM38, TRIM55, TRIM67, TRIM9, TRIP10, TRIP12, TRIQK, TRMT5, TRPC4, TRPM1, TRPS1, TRPV4, TSC22D2, TSGA10, TSN, TSNARE1, TSPAN1, TSPAN14, TSPAN6, TSPEAR, TSPYL4, TTC12, TTC23, TTC28, TTC39A, TTC7B, TTLL1, TUBB6, TUBGCP3, TUT4, TUT7, TVP23A, TWSG1, TXNRD1, TYW5, UAP1, UBA5, UBAP2, UBE2D3, UBE2F, UBE2G2, UBE2H, UBE2N, UBE2NL, UBE2V2, UBE3D, UBE4B, UBP1, UBR3, UBR5, UBXN8, UCK2, UFL1, UFM1, UGT2B7, UGT3A2, UMODL1, UNC13C, UNC45B, UNCX, UNK, UPP2, URGCP, USP2, USP32, USP4, USP40, USP48, USP49, USP9X, UTF1, UTP14C, UTP23, UTRN, VAC14, VAPA, VAPB, VAV2, VAV3, VCX, VCX3A, VDR, VGLL4, VIPR2, VMP1, VOPP1, VPS41, VRK1, VRK2, VWA3A, VWA8, WASF2, WDFY2, WDFY4, WDR19, WDR25, WDR35, WDR4, WDR43, WDR6, WDR72, WDR89, WDSUB1, WEE1, WFIKKN2, WFS1, WSB1, WSCD1, WT1, WWC3, WWP1, XBP1, XKR3, XKR4, XPC, XRCC4, XYLT1, YBX3, YJU2B, YKT6, YTHDC1, YTHDC2, YWHAZ, ZAP70, ZAR1, ZBBX, ZBED11, ZBTB10, ZBTB24, ZBTB33, ZBTB38, ZBTB43, ZBTB7B, ZBTB7C, ZBTB8B, ZC2HC1A, ZC3H12C, ZC3H12D, ZC3H14, ZC3H7A, ZC3H8, ZCCHC10, ZCCHC2, ZDHHC17, ZFAND3, ZFAND5, ZFAT, ZFHX3, ZFP36L1, ZFP37, ZFP64, ZFP90, ZHX2, ZIC3, ZKSCAN2, ZMAT3, ZMAT4, ZMIZ1, ZMIZ2, ZMYM2, ZMYND11, ZMYND8, ZNF10, ZNF107, ZNF117, ZNF143, ZNF20, ZNF207, ZNF208, ZNF219, ZNF233, ZNF251, ZNF280D, ZNF322, ZNF337, ZNF33A, ZNF33B, ZNF354C, ZNF365, ZNF385C, ZNF397, ZNF41, ZNF410, ZNF423, ZNF425, ZNF436, ZNF488, ZNF491, ZNF521, ZNF524, ZNF536, ZNF557, ZNF596, ZNF608, ZNF611, ZNF644, ZNF648, ZNF655, ZNF674, ZNF706, ZNF710, ZNF750, ZNF777, ZNF79, ZNF790, ZNF791, ZNF804A, ZNF81, ZNF813, ZNRF4, ZPBP2, ZPLD1, ZSCAN10, ZSCAN12, ZSCAN21, ZSWIM6, ZWILCH, ZWINT, ZXDB
